Paper: PMC5732259
Gene lists read by software from the paper's tables and supplementary files (Rummagene). Names were converted to human gene symbols, whatever the organism studied; row order is not kept.

Column: fncel-11-00389.nxml--Antibodies
Caption: Table **1C**  Taqman probesACTBHPRT1LRRK2TBPSYT1SYT2SYT9SYN2SYNGR1SYNGR3SLC17A6SLC17A7SLC32A1YWAHBYWAHE
Genes (16): LRRK2, SLC17A6, SLC17A7, SLC32A1, SNAP25, STX1A, STX1B, SV2A, SV2B, SYN1, SYN2, SYT1, SYT2, SYT9, VAMP1, VAMP2

Column: fncel-11-00389.nxml--Target_Gene
Caption: Table **1C**  Taqman probesACTBHPRT1LRRK2TBPSYT1SYT2SYT9SYN2SYNGR1SYNGR3SLC17A6SLC17A7SLC32A1YWAHBYWAHE
Genes (13): ACTB, HPRT1, LRRK2, SLC17A6, SLC17A7, SLC32A1, SYN2, SYNGR1, SYNGR3, SYT1, SYT2, SYT9, TBP
